Paper: PMC4457649
Source: Rummagene, which extracts columns of genes from supplementary tables. Genes are given as human symbols even where the study used another organism, and not in the table's order.

Column: v1.xml-Table_2-Symbol
Genes (5): GAPDH, CYC1, YWHAZ, PPIA, EIF4A2

Column: v1.xml-Table_3-Symbol
Genes (7): PLP1, CORO1A, BDNF, GPM6A, GIT1, CAMK2A, GPM6B
